Paper: PMC11233620
Gene lists read by software from the paper's tables and supplementary files (Rummagene). Names were converted to human gene symbols, whatever the organism studied; row order is not kept.

Column: 41526_2024_Article_415.nxml-Table_2-Upstream_regulator
Genes (6): FOXM1, PPARA, PPARGC1A, RXRA, SREBF2, TNF

Column: 41526_2024_415_MOESM1_ESM.pdf-1-Unnamed_1
Genes (38): ACO2, CS, CYP51A1, DHCR7, DLAT, DLD, FABP3, FDFT1, FDPS, HMGCR, HMGCS1, IDH2, IDH3A, IDI1, LDLR, LPIN1, LSS, MDH1, MDH2, OGDH, OGDHL, PDHA1, SDHB, SDHC, SDHD, SLC25A1, SLC25A11, SLC25A16, SLC25A23, SLC25A3, SLC25A30, SLC25A4, SLC25A5, SLC25A6, SLC27A3, SUCLA2, SUCLG1, SUCLG2

Column: 41526_2024_415_MOESM1_ESM.pdf-2-MVD
Genes (5): NPC1L1, PCSK9, SC5D, SQLE, TM7SF2

Column: 41526_2024_415_MOESM1_ESM.pdf-3-Unnamed_0
Genes (19): APOBEC3B, DEPP1, DHRS3, ELK3, EPHB2, FAM149A, GPRC5A, HMGA1, IRF1, LAMC2, LOXL2, NCEH1, PLAUR, RACGAP1, SMAD3, TFPI2, TGFBI, TPX2, VSIR

Column: 41526_2024_415_MOESM1_ESM.pdf-4-Unnamed_0
Genes (19): APOBEC3B, CPM, DEPP1, DHRS3, ELF3, EPHB2, HMGA1, IRF1, KPNA2, LCN2, LGALS9, PLAU, PLAUR, SAT1, SMAD3, TAGLN2, TBXAS1, TGFBI, TNFSF10
